Source: Rummagene, which extracts columns of genes from supplementary tables. Genes are given as human symbols even where the study used another organism, and not in the table's order.

Genes (5): C2, C3, C4A, C5, C6
Column: materials-14-02021.nxml--Unnamed_1

Paper: PMC8073255
